Source: Rummagene, which extracts columns of genes from supplementary tables. Genes are given as human symbols even where the study used another organism, and not in the table's order.

Genes (36): AGO3 AKNAD1 ASTN1 CSMD1 FBXL20 FGF12 FRMD4A FRMD5 FUBP3 GATC HAUS2 HOOK3 KAZN KLC2 LRP1B MATR3 MAVS NAV3 NRXN3 PDE1A PDE4B PEX26 PPM1K PPP3CB PSMB2 R3HDM2 RBL2 SLC38A6 SNRPD3 SORBS1 SYT1 TMT1A TNRC6B WDR45B ZNF264 ZNF398
Column: DataSheet3.xlsx-Table_S3-Table_S3_Differential_A-to-I_RNA_editing_genes_between_sepsis_and_controls; DataSheet4.xlsx-Table_S4-Unnamed_6
Caption: Click here for additional data file

Genes (169): AAK1 ACBD7 ACTG1 ADCY1 ADGRB3 AGAP1 AGBL4 ANK3 ANKRD24 ANKS1B APOD ARMC2 ASH1L ASTN2 ATRNL1 ATXN2 BAALC BRI3BP CA11 CACNA1A CAMK2A CAVIN1 CDC42BPA CDH10 CDK13 CERCAM CERT1 CHMP4B CHSY3 CNDP1 CNNM1 CNTNAP2 COL26A1 CTNNA2 CTNND2 DLG2 DLGAP3 DNAAF9 DNM1 DPYSL3 DYNC2I1 EIF4G1 ERBIN FAM171A1 FBXW7 FGF14 FRMD4A FRRS1L GABRB1 GAN GFAP GIPC1 GNAQ GNB1 GNL3L GPC1 GPHN GSTO1 HABP4 HDAC5 HIF3A HNRNPC HS3ST4 HS6ST3 IDH3A INSR ITPR1 KANSL3 KAZN KCNIP4 KCTD16 KIAA1217 KIF1B LIMCH1 LMF1 LRP1B LRRTM4 MAP3K3 MDGA2 MDM2 MEGF8 MFN1 MLLT10 MORN1 MPHOSPH8 MTFMT NALCN NALF1 NEFM NPAS3 NPTXR NRCAM NRG3 NRXN3 OPCML OXR1 PACS1 PBX1 PCDH9 PCYOX1 PDE1A PDE1C PHACTR1 PIK3C2A PIP4K2A PKD2 PLEC PLEKHH1 POLR2F PPP2R2B PPP3CA PRNP PSMB1 PTK2 QKI R3HDM2 RAB5B RAPGEFL1 RASA2 RBFOX1 RBM5 RNASEH1 RNF220 ROBO2 RPS20 RUFY2 SAMD4B SCN3B SEPTIN11 SGIP1 SLC2A1 SLC35F1 SLC35F3 SLC38A11 SLC44A1 SMAP2 SMARCC2 SMYD3 SMYD4 SORBS1 SOS1 SPAG9 SREBF2 ST6GALNAC5 STX1B SULT1A1 SV2B SYT1 TAB2 TAOK1 TARS3 TATDN2 TCF4 TMEM98 TMT1A TMTC4 TNRC6A TTLL11 TTLL7 UBE2QL1 UFL1 UPF3A UTY VTI1B WTAP WWOX ZMYND8 ZNF605 ZNF91
Column: DataSheet2.xlsx-Table_S2-Unnamed_5
Caption: Click here for additional data file

Genes (105): ACBD7 ADAR ADCYAP1R1 ADGRB3 ADGRL3 AFF3 ARHGAP5 ATRNL1 CA11 CABP1 CADM2 CCNC CDC27 CHCHD3 CHURC1-FNTB CLASP2 CNN3 CNOT1 CNTN1 CSMD1 DCTN5 DENND5A DNAAF9 DOCK3 EIF2AK2 EML5 ENO2 FAM168A FGF14 FTO GABBR2 GADD45GIP1 GARNL3 GNL3L GOLGB1 GOLM2 GREB1 GRM5 HABP4 HDGFL2 HIF3A HNRNPC HSPE1 IFNAR1 KCNIP4 KCTD1 KLHDC1 LHPP LRBA LRRTM4 LUC7L MAGI2 MAP1A MAP1B MAVS MMP17 MON2 MPRIP MSL1 MYO18A NCAM2 NCAPD2 NDRG4 NFASC NPRL3 NRCAM PACS2 PAICS PCDH9 PCSK7 PHACTR1 PHACTR3 PLCB1 PLEKHA5 PPFIA3 PTPDC1 PTPRJ RC3H1 RER1 RGN RMDN3 RPL7L1 S100A1 SLC4A10 SLITRK5 SNRNP70 SPECC1 SYNGR3 SYT1 SYT11 TCEAL6 TENM2 TFCP2 THRB TMEM242 TNRC6A TRAPPC6B TRIM9 TRIP12 TSTD2 TUBB4A ZDHHC20 ZKSCAN1 ZNF544 ZNF611
Column: DataSheet1.xlsx-Table_S1-Unnamed_5
Caption: Click here for additional data file

Paper: PMC9086164
